Source: Rummagene, which extracts columns of genes from supplementary tables. Genes are given as human symbols even where the study used another organism, and not in the table's order.

Genes (9): SYNJ1 SOD1 CFAP298 OLIG1 OLIG2 ITSN1 IFNAR2 MRAP EVA1C
Column: 1756-0500-1-128.nxml--Gene
Caption: Approximately **1**  Genes targeted for polymorphism detection within the polled region on BTA01.1ITSN1IFNAR2OLIG1OLIG2LOC784884SYNJ1C21orf59C21orf63MRAPSOD1KRTAP11KRTAP8

Paper: PMC2615027
